Paper: PMC11744895 (part 1 of 5)
Source: Rummagene, which extracts columns of genes from supplementary tables. Genes are given as human symbols even where the study used another organism, and not in the table's order.

Column: 13046_2025_3276_MOESM2_ESM.xlsx-GO-BP_lipid-Supplementary_Table_S1_Geneset_used_in_fGSEA_analysis
Genes (34): ABCD1, ABCD2, ABCD3, ABCD4, ACAA1, ACOT1, ACOT2, ACOT4, ACOX1, ACOX2, ACSBG1, ACSL1, ACSL6, CYP4F12, CYP4F2, ELOVL1, ELOVL2, ELOVL3, ELOVL4, ELOVL5, ELOVL6, ELOVL7, HACD1, HACD2, HACD3, HACD4, HSD17B4, PEX2, SLC27A2, SLC27A4, SLC27A5, SLC27A6, TECR, TECRL

Column: 13046_2025_3276_MOESM2_ESM.xlsx-GO-BP_lipid-Unnamed_1
Genes (9): ALDH3A2, HACL1, HACL2, HAO1, PECR, PEX13, PHYH, SLC25A17, SLC27A2

Column: 13046_2025_3276_MOESM2_ESM.xlsx-GO-BP_lipid-Unnamed_2
Genes (118): ABCD1, ACAA1, ACAD9, ACADL, ACOT1, ACOT2, ACOT4, ACOT7, ACOT8, ACOX1, ACSBG1, ACSBG2, ACSL1, ACSL3, ACSL4, ACSL5, ACSL6, ACSM1, ACSM2A, ACSM2B, ACSM3, ACSM4, ACSM5, ACSM6, ADTRP, AIG1, AKR1C3, ALOX12, ALOX12B, ALOX15, ALOX15B, ALOX5, ALOXE3, ASAH2, ASAH2B, AWAT1, CBR1, CPT1A, CPT2, CYP1A1, CYP1A2, CYP1B1, CYP2A13, CYP2A6, CYP2A7, CYP2B6, CYP2C18, CYP2C19, CYP2C8, CYP2C9, CYP2D6, CYP2D7, CYP2E1, CYP2F1, CYP2J2, CYP2S1, CYP2U1, CYP3A4, CYP4A11, CYP4A22, CYP4F11, CYP4F12, CYP4F2, CYP4F3, DAGLA, DAGLB, ELOVL1, ELOVL2, ELOVL3, ELOVL5, ELOVL6, EPHX1, EPHX2, FAAH, FAAH2, FADS1, FADS2, GLYATL2, GPX1, GPX4, GSTA1, GSTM1, GSTM2, GSTM4, GSTP1, HACL1, HPGD, HPGDS, HSD17B4, LTA4H, LTC4S, MAPK3, MGLL, PAM, PLA2G10, PLA2G2F, PLA2G4A, PLA2G4B, PLA2G4C, PLP1, PNPLA3, PNPLA8, PTGDS, PTGES, PTGES2, PTGES3, PTGIS, PTGS1, PTGS2, QKI, SCP2, SLC27A1, SLC27A2, SLC27A3, SLC27A4, SLC27A5, SLC27A6, TBXAS1

Column: 13046_2025_3276_MOESM2_ESM.xlsx-GO-BP_lipid-Unnamed_3
Genes (7): CYP1A1, CYP2C8, CYP2E1, CYP3A4, CYP3A5, CYP3A7, CYP4A22

Column: 13046_2025_3276_MOESM2_ESM.xlsx-GO-BP_lipid-Unnamed_4
Genes (21): ALG1, ALG10, ALG10B, ALG11, ALG12, ALG13, ALG14, ALG2, ALG3, ALG6, ALG8, ALG9, DHDDS, DOLK, DOLPP1, DPAGT1, MPDU1, MVD, NUS1, RFT1, SRD5A3

Column: 13046_2025_3276_MOESM2_ESM.xlsx-GO-BP_lipid-Unnamed_5
Genes (6): HHATL, MAP6D1, NMT1, NMT2, PPM1A, PPM1B

Column: 13046_2025_3276_MOESM2_ESM.xlsx-GO-BP_lipid-Unnamed_6
Genes (6): ATG12, ATG5, ATG7, GPLD1, IRGM, WIPI2

Column: 13046_2025_3276_MOESM2_ESM.xlsx-GO-BP_lipid-Unnamed_7
Genes (1403): A3GALT2, A4GALT, AACS, AADAC, AASDH, ABCA1, ABCA2, ABCA3, ABCA4, ABCA7, ABCA8, ABCB11, ABCB4, ABCD1, ABCD2, ABCD3, ABCD4, ABCG1, ABHD1, ABHD12, ABHD12B, ABHD15, ABHD16A, ABHD16B, ABHD2, ABHD3, ABHD4, ABHD5, ABHD6, ABHD8, ABO, ACAA1, ACAA2, ACACA, ACACB, ACAD10, ACAD11, ACAD8, ACAD9, ACADL, ACADM, ACADS, ACADSB, ACADVL, ACAT1, ACAT2, ACBD3, ACBD5, ACER1, ACER2, ACER3, ACHE, ACLY, ACOT1, ACOT11, ACOT12, ACOT2, ACOT4, ACOT6, ACOT7, ACOT8, ACOX1, ACOX2, ACOX3, ACOXL, ACP6, ACSBG1, ACSBG2, ACSF2, ACSF3, ACSL1, ACSL3, ACSL4, ACSL5, ACSL6, ACSM1, ACSM2A, ACSM2B, ACSM3, ACSM4, ACSM5, ACSM6, ACSS1, ACSS2, ADGRF5, ADH1A, ADH1B, ADH1C, ADH4, ADH5, ADH6, ADH7, ADIPOQ, ADIPOR1, ADIPOR2, ADM, ADORA1, ADRA2A, ADTRP, AGAP2, AGK, AGMO, AGPAT1, AGPAT2, AGPAT3, AGPAT4, AGPAT5, AGPS, AGRN, AGT, AGTR1, AIG1, AJUBA, AKR1B1, AKR1B10, AKR1B15, AKR1C1, AKR1C2, AKR1C3, AKR1C4, AKR1D1, AKT1, AKT2, ALAS1, ALDH1A1, ALDH1A2, ALDH1A3, ALDH3A2, ALDH3B1, ALDH3B2, ALDH8A1, ALG1, ALG10, ALG10B, ALG11, ALG12, ALG13, ALG14, ALG2, ALG3, ALG6, ALG8, ALG9, ALK, ALKBH7, ALOX12, ALOX12B, ALOX15, ALOX15B, ALOX5, ALOX5AP, ALOXE3, ALPI, AMACR, AMBRA1, ANG, ANGPTL3, ANGPTL4, ANGPTL8, ANKRD1, ANXA1, AOAH, APOA1, APOA2, APOA4, APOA5, APOB, APOBEC1, APOBR, APOC1, APOC2, APOC3, APOC4, APOD, APOE, APOF, APOH, APOL1, APOL2, APOL4, APOL5, APOM, APP, APPL2, ARF1, ARF3, ARSA, ARV1, ASAH1, ASAH2, ASAH2B, ASPG, ASXL3, ATG14, ATM, ATP1A1, ATP5F1A, ATP5F1B, ATP6V1B1, ATP8B1, AUH, AVIL, AVP, AVPR1A, AWAT1, AWAT2, B3GALNT1, B3GALT1, B3GALT2, B3GALT4, B3GNT5, B4GALNT1, B4GALNT2, B4GALT3, B4GALT4, B4GALT5, B4GALT6, BAAT, BAX, BBS4, BCL11B, BCO1, BCO2, BDH2, BMP2, BMP5, BMP6, BMX, BPNT1, BPNT2, BRCA1, BSCL2, BTN2A1, C1QTNF2, C3, CACNA1H, CAPN2, CARM1, CAT, CAV1, CAV3, CBR1, CBR4, CCDC3, CCDC71L, CCL19, CCL21, CCN1, CCR7, CD19, CD36, CD74, CD81, CDC42, CDIPT, CDK4, CDS1, CDS2, CEACAM1, CEBPA, CEL, CEPT1, CERK, CERKL, CERS1, CERS2, CERS3, CERS4, CERS5, CERS6, CERT1, CES1, CES2, CES3, CES4A, CES5A, CETP, CFTR, CGA, CH25H, CHAT, CHD9, CHKA, CHKB, CHP1, CHPT1, CHRM5, CIDEA, CISH, CLCN2, CLN3, CLN6, CLN8, CLPS, CLPSL1, CLPSL2, CLU, CNEP1R1, CNR1, COQ2, CPNE1, CPNE3, CPNE6, CPNE7, CPS1, CPT1A, CPT1B, CPT1C, CPT2, CPTP, CRABP1, CRABP2, CRAT, CREB1, CREBBP, CREBL2, CREM, CRH, CRK, CRKL, CRLS1, CROT, CRPPA, CRTC3, CRYL1, CSF1R, CSNK1G2, CSNK2A1, CSNK2A2, CSNK2B, CTDNEP1, CTSA, CUBN, CWH43, CYB5R1, CYB5R2, CYB5R3, CYP11A1, CYP11B1, CYP11B2, CYP17A1, CYP19A1, CYP1A1, CYP1A2, CYP1B1, CYP21A2, CYP24A1, CYP26A1, CYP26B1, CYP26C1, CYP27A1, CYP27B1, CYP27C1, CYP2A13, CYP2A6, CYP2A7, CYP2B6, CYP2C18, CYP2C19, CYP2C8, CYP2C9, CYP2D6, CYP2D7, CYP2E1, CYP2F1, CYP2J2, CYP2R1, CYP2S1, CYP2U1, CYP2W1, CYP39A1, CYP3A4, CYP3A43, CYP3A5, CYP3A7, CYP46A1, CYP4A11, CYP4A22, CYP4F11, CYP4F12, CYP4F2, CYP4F22, CYP4F3, CYP4F8, CYP4V2, CYP51A1, CYP7A1, CYP7B1, CYP8B1, DAB2IP, DAGLA, DAGLB, DBI, DDHD1, DDHD2, DECR1, DECR2, DEGS1, DEGS2, DGAT1, DGAT2, DGAT2L6, DGKA, DGKB, DGKD, DGKE, DGKG, DGKH, DGKI, DGKK, DGKQ, DGKZ, DHCR24, DHCR7, DHDDS, DHH, DHRS11, DHRS13, DHRS2, DHRS3, DHRS4, DHRS9, DISP3, DKK3, DKKL1, DLD, DNAJC15, DNAJC19, DOLK, DOLPP1, DPAGT1, DPEP1, DPEP2, DPM1, DPM2, DPM3, EBP, EBPL, ECH1, ECHDC1, ECHDC2, ECHDC3, ECHS1, ECI1, ECI2, EDF1, EDN1, EDN2, EEF1A2, EFR3A, EFR3B, EGFR, EGR1, EHHADH, EIF6, ELOVL1, ELOVL2, ELOVL3, ELOVL4, ELOVL5, ELOVL6, ELOVL7, ENHO, ENPP2, ENPP6, ENPP7, EPHA8, EPHX1, EPHX2, EPHX3, ERFE, ERG28, ERLIN1, ERLIN2, ESR1, ESYT1, ESYT2, ESYT3, ETFA, ETFB, ETFBKMT, ETFDH, ETNK1, ETNK2, ETNPPL, F2, FA2H, FAAH, FAAH2, FABP1, FABP12, FABP2, FABP3, FABP4, FABP5, FABP6, FABP7, FABP9, FADS1, FADS2, FADS3, FADS6, FAM135A, FAM135B, FAM3A, FAR1, FAR2, FASN, FAXDC2, FBXW7, FDFT1, FDPS, FDX1, FDX2, FDXR, FGF1, FGF19, FGF2, FGF21, FGF23, FGFR3, FGFR4, FGR, FHL2, FIG4, FITM1, FITM2, FLT1, FLT3, FMC1, FMO5, FPR2, FSHB, FUCA1, FUT2, FUT3, FUT5, FUT6, FUT7, G0S2, G6PC1, G6PD, GAL, GAL3ST1, GAL3ST2, GAL3ST3, GAL3ST4, GALC, GALR2, GATA6, GBA1, GBA2, GBA3, GBGT1, GC, GCDH, GDE1, GDPD1, GDPD2, GDPD3, GDPD4, GDPD5, GFI1, GGPS1, GGT1, GGT5, GHSR, GIP, GK, GK2, GK5, GLA, GLB1, GLIPR1, GLT6D1, GLTP, GLYATL2, GM2A, GNB3, GNPAT, GOLM1, GPAA1, GPAM, GPAT2, GPAT3, GPAT4, GPC1, GPC2, GPC3, GPC4, GPC5, GPC6, GPCPD1, GPD1, GPD1L, GPER1, GPIHBP1, GPLD1, GPR31, GPS2, GPX1, GPX4, GPX5, GRHL1, GSTA1, GSTM1, GSTM2, GSTM4, GSTP1, GSTZ1, H6PD, HACD1, HACD2, HACD3, HACD4, HACL1, HACL2, HADH, HADHA, HADHB, HAO1, HAO2, HCAR2, HDAC3, HDHD5, HDLBP, HELZ2, HEXA, HEXB, HINT2, HMGCL, HMGCLL1, HMGCR, HMGCS1, HMGCS2, HNF4A, HPGD, HPGDS, HSD11B1, HSD11B2, HSD17B1, HSD17B10, HSD17B11, HSD17B12, HSD17B13, HSD17B14, HSD17B2, HSD17B3, HSD17B4, HSD17B6, HSD17B7, HSD17B8, HSD3B1, HSD3B2, HSD3B7, HSPG2, HTD2, HTR2A, HTR2B, HTR2C, HTRA2, HYCC1, HYCC2, IAH1, ID2, IDH1, IDI1, IDI2, IFNG, IGFBP7, IL1B, IL1RN, IL4, IMPA1, IMPA2, INPP1, INPP4A, INPP4B, INPP5A, INPP5B, INPP5D, INPP5E, INPP5F, INPP5J, INPP5K, INPPL1, INS, INSIG1, INSIG2, IP6K1, IP6K2, IP6K3, IPMK, IRS1, IRS2, ISYNA1, ITGB8, ITPKA, ITPKB, ITPKC, IVD, JAZF1, KBTBD2, KDSR, KIT, KPNB1, LACTB, LAMTOR1, LARGE1, LBR, LCAT, LCLAT1, LDAH, LDLR, LDLRAP1, LEP, LEPR, LGALS12, LGALS13, LGMN, LHB, LIAS, LIMA1, LIPA, LIPC, LIPE, LIPF, LIPG, LIPH, LIPI, LIPJ, LIPK, LIPM, LIPN, LIPT1, LMF1, LONP2, LPA, LPCAT1, LPCAT2, LPCAT3, LPCAT4, LPGAT1, LPIN1, LPIN2, LPIN3, LPL, LRAT, LRCOL1, LRP1, LRP10, LRP2, LRP5, LRP8, LSR, LSS, LTA4H, LTC4S, LYN, LYPLA1, LYPLA2, MACROH2A1, MALRD1, MAPK14, MAPK3, MBOAT1, MBOAT2, MBOAT4, MBOAT7, MBTPS1, MBTPS2, MCAT, MCEE, ME1, MECP2, MECR, MED1, MFSD2A, MGLL, MGST2, MGST3, MID1IP1, MIF, MLXIPL, MLYCD, MMAA, MMUT, MOGAT1, MOGAT2, MOGAT3, MORC2, MPDU1, MPPE1, MSMO1, MT3, MTM1, MTMR1, MTMR10, MTMR11, MTMR12, MTMR14, MTMR2, MTMR3, MTMR4, MTMR6, MTMR7, MTMR8, MTMR9, MTOR, MTTP, MVD, MVK, NAA40, NAAA, NAGA, NAPEPLD, NCEH1, NCOA1, NCOA2, NCOA6, NCOR1, NCOR2, NDUFAB1, NEU1, NEU2, NEU3, NEU4, NFE2L1, NFKB1, NFYA, NFYB, NFYC, NKX1-1, NKX2-1, NKX2-3, NOD2, NPAS2, NPC1, NPC1L1, NPC2, NR0B1, NR0B2, NR1D1, NR1D2, NR1H2, NR1H3, NR1H4, NR1I2, NR4A3, NR5A1, NR5A2, NSDHL, NSMAF, NUDT19, NUDT7, NUS1, OC90, OCRL, OLAH, OMA1, OPA3, OPN1LW, OPN1MW, OPN1MW2, OPN1SW, ORMDL1, ORMDL2, ORMDL3, OSBP, OSBPL10, OSBPL1A, OSBPL2, OSBPL3, OSBPL5, OSBPL6, OSBPL7, OSBPL8, OSBPL9, OXSM, P2RX1, P2RY12, P3R3URF, PAFAH1B1, PAFAH1B2, PAFAH1B3, PAFAH2, PAM, PANK2, PBX1, PC, PCCA, PCCB, PCK1, PCK2, PCSK9, PCTP, PCYT1A, PCYT1B, PCYT2, PDE3A, PDE3B, PDGFA, PDGFB, PDGFRA, PDGFRB, PDK1, PDK2, PDK3, PDK4, PDP1, PDP2, PDPR, PDSS1, PDSS2, PDXDC1, PDXP, PECR, PEDS1, PEMT, PER2, PEX11A, PEX13, PEX2, PEX7, PGAP1, PGAP2, PGAP3, PGAP4, PGP, PGS1, PHB2, PHOSPHO1, PHYH, PI4K2A, PI4K2B, PI4KA, PI4KB, PIAS4, PIBF1, PIGA, PIGB, PIGC, PIGF, PIGG, PIGH, PIGK, PIGL, PIGM, PIGN, PIGO, PIGP, PIGQ, PIGS, PIGT, PIGU, PIGV, PIGW, PIGX, PIGY, PIGZ, PIK3C2A, PIK3C2B, PIK3C2G, PIK3C3, PIK3CA, PIK3CB, PIK3CD, PIK3CG, PIK3IP1, PIK3R1, PIK3R2, PIK3R3, PIK3R4, PIK3R5, PIK3R6, PIKFYVE, PIP4K2A, PIP4K2B, PIP4K2C, PIP4P1, PIP4P2, PIP5K1A, PIP5K1B, PIP5K1C, PIP5KL1, PISD, PITPNA, PITPNB, PITPNM1, PITPNM2, PITPNM3, PLA1A, PLA2G10, PLA2G12A, PLA2G12B, PLA2G15, PLA2G1B, PLA2G2A, PLA2G2C, PLA2G2D, PLA2G2E, PLA2G2F, PLA2G3, PLA2G4A, PLA2G4B, PLA2G4C, PLA2G4D, PLA2G4E, PLA2G4F, PLA2G5, PLA2G6, PLA2G7, PLAA, PLAAT1, PLAAT2, PLAAT3, PLAAT4, PLAAT5, PLAGL2, PLB1, PLBD1, PLBD2, PLCB1, PLCB2, PLCB3, PLCB4, PLCD1, PLCD3, PLCD4, PLCE1, PLCG1, PLCG2, PLCH1, PLCH2, PLCL1, PLCL2, PLCXD1, PLCXD2, PLCXD3, PLCZ1, PLD1, PLD2, PLD6, PLEK, PLEKHA1, PLEKHA2, PLEKHA3, PLEKHA4, PLEKHA8, PLIN1, PLIN2, PLIN5, PLP1, PLPP1, PLPP2, PLPP3, PLPP4, PLPP5, PLPP6, PLPPR1, PLPPR2, PLPPR3, PLPPR4, PLPPR5, PLSCR1, PLSCR3, PLTP, PM20D1, PMVK, PNLIP, PNLIPRP1, PNLIPRP2, PNLIPRP3, PNPLA1, PNPLA2, PNPLA3, PNPLA4, PNPLA5, PNPLA6, PNPLA7, PNPLA8, PON1, PON2, PON3, PORCN, PPARA, PPARD, PPARG, PPARGC1A, PPM1L, PPP2CA, PPP2R1A, PPP2R5A, PPP4R3B, PPT1, PRDX6, PRKAA1, PRKAA2, PRKAB1, PRKAB2, PRKAG1, PRKAG2, PRKAG3, PRKAR2B, PRKCD, PRKCE, PRKD1, PRKD2, PRKD3, PRLH, PRLR, PROCA1, PROX1, PRPF19, PRXL2B, PSAP, PSAPL1, PTDSS1, PTDSS2, PTEN, PTGDS, PTGES, PTGES2, PTGES3, PTGIS, PTGR1, PTGR2, PTGR3, PTGS1, PTGS2, PTK2, PTK2B, PTPMT1, PTPN11, PTPN13, PTPRN2, PYURF, QKI, RAB14, RAB38, RAB4A, RAB5A, RAB7A, RACK1, RAN, RARRES2, RBP1, RBP2, RBP3, RBP4, RDH10, RDH11, RDH12, RDH13, RDH14, RDH16, RDH5, RDH8, REST, RETSAT, RFT1, RGL1, RGN, RHO, RLBP1, RORA, RORC, RPE65, RUBCN, RUBCNL, RUFY1, RXRA, SACM1L, SAMD8, SBF1, SC5D, SCAP, SCARB1, SCARF1, SCCPDH, SCD, SCD5, SCP2, SCP2D1, SCPEP1, SCT, SDC1, SDC2, SDC3, SDC4, SDR16C5, SDR42E1, SDR42E2, SEC14L2, SEL1L, SELENOI, SERAC1, SERINC1, SERINC2, SERINC3, SERINC4, SERINC5, SERPINA12, SERPINA3, SERPINA6, SESN2, SFTPB, SGMS1, SGMS2, SGPL1, SGPP1, SGPP2, SH3YL1, SHH, SIK1, SIN3A, SIN3B, SIRT1, SIRT2, SIRT3, SIRT4, SLA2, SLC16A1, SLC16A11, SLC22A13, SLC22A24, SLC22A4, SLC25A17, SLC27A1, SLC27A2, SLC27A3, SLC27A4, SLC27A5, SLC27A6, SLC35C1, SLC44A1, SLC44A2, SLC44A3, SLC44A4, SLC44A5, SLC45A3, SMARCD3, SMG1, SMPD1, SMPD2, SMPD3, SMPD4, SMPDL3B, SNAI1, SNAI2, SNX17, SOAT1, SOAT2, SOCS1, SOCS2, SOCS3, SOCS4, SOCS5, SOCS6, SOCS7, SOD1, SORBS1, SORL1, SOX9, SP1, SPHK1, SPHK2, SPNS2, SPP1, SPTLC1, SPTLC2, SPTLC3, SPTSSA, SPTSSB, SQLE, SRC, SRD5A1, SRD5A2, SRD5A3, SREBF1, SREBF2, ST3GAL1, ST3GAL2, ST3GAL4, ST3GAL5, ST3GAL6, ST6GALNAC3, ST6GALNAC4, ST6GALNAC5, ST6GALNAC6, ST8SIA1, ST8SIA2, ST8SIA3, ST8SIA4, ST8SIA5, ST8SIA6, STAR, STARD10, STARD3, STARD3NL, STARD4, STARD7, STAT5B, STOML2, STRA6, STS, STUB1, SULT1A1, SULT1A2, SULT1A3, SULT1A4, SULT1B1, SULT1E1, SULT2A1, SULT2B1, SULT4A1, SUMF1, SUMF2, SYNJ1, SYNJ2, TAMM41, TBL1X, TBL1XR1, TBXAS1, TECR, TECRL, TEK, TEX2, TGFB1, TGS1, TH, THEM4, THEM5, THNSL2, THRA, THRSP, TIAM2, TIPARP, TIPE3, TLCD3B, TM6SF2, TM7SF2, TMEM150A, TMEM38B, TMEM86B, TNF, TNFRSF1A, TNFRSF21, TPP1, TPRA1, TPTE, TPTE2, TREX1, TRIB3, TSKU, TSPO, TSPOAP1, TTC39B, TTC7A, TTC7B, TTPA, TTR, TWIST1, TXNRD1, TYRP1, TYSND1, UCP3, UGCG, UGT1A1, UGT1A3, UGT1A4, UGT1A7, UGT1A8, UGT1A9, UGT2A1, UGT2A2, UGT2B10, UGT2B11, UGT2B15, UGT2B17, UGT2B28, UGT2B4, UGT2B7, UGT8, UMOD, VAC14, VAPA, VAPB, VAV2, VAV3, VDR, VLDLR, WASHC1, WDTC1, WNT10B, WNT4, XBP1, YWHAH, ZBTB20, ZFP69, ZMPSTE24, ZNF202, ZPBP2

Column: 13046_2025_3276_MOESM2_ESM.xlsx-GO-BP_lipid-Unnamed_8
Genes (381): AACS, AASDH, ABCB11, ABCD1, ABCD2, ABCD3, ABCD4, ABHD1, ABHD2, ABHD3, ABHD5, ACAA1, ACAA2, ACACA, ACACB, ACAD10, ACAD11, ACAD9, ACADL, ACADM, ACADS, ACADSB, ACADVL, ACAT1, ACAT2, ACBD5, ACLY, ACOT1, ACOT11, ACOT12, ACOT2, ACOT4, ACOT6, ACOT7, ACOT8, ACOX1, ACOX2, ACOX3, ACOXL, ACSBG1, ACSBG2, ACSF2, ACSF3, ACSL1, ACSL3, ACSL4, ACSL5, ACSL6, ACSM1, ACSM2A, ACSM2B, ACSM3, ACSM4, ACSM5, ACSM6, ACSS1, ACSS2, ADH4, ADH5, ADH7, ADIPOQ, ADIPOR1, ADIPOR2, ADTRP, AIG1, AKR1C1, AKR1C2, AKR1C3, AKR1C4, AKT1, AKT2, ALDH3A2, ALKBH7, ALOX12, ALOX12B, ALOX15, ALOX15B, ALOX5, ALOX5AP, ALOXE3, AMACR, ANGPTL3, ANXA1, AOAH, APOA1, APOA4, APOA5, APOC1, APOC2, APOC3, APPL2, ASAH1, ASAH2, ASAH2B, ATP6V1B1, AUH, AVP, AVPR1A, AWAT1, BAAT, BDH2, BRCA1, C3, CAV1, CBR1, CBR4, CD36, CD74, CEACAM1, CEL, CES1, CES2, CNR1, CPT1A, CPT1B, CPT1C, CPT2, CRAT, CREM, CROT, CRYL1, CYP1A1, CYP1A2, CYP1B1, CYP24A1, CYP2A13, CYP2A6, CYP2A7, CYP2B6, CYP2C18, CYP2C19, CYP2C8, CYP2C9, CYP2D6, CYP2D7, CYP2E1, CYP2F1, CYP2J2, CYP2S1, CYP2U1, CYP3A4, CYP4A11, CYP4A22, CYP4F11, CYP4F12, CYP4F2, CYP4F3, CYP4F8, CYP4V2, CYP7A1, DAGLA, DAGLB, DECR1, DECR2, DEGS1, DGAT2, DLD, ECH1, ECHDC1, ECHDC2, ECHDC3, ECHS1, ECI1, ECI2, EDN1, EDN2, EHHADH, EIF6, ELOVL1, ELOVL2, ELOVL3, ELOVL4, ELOVL5, ELOVL6, ELOVL7, EPHX1, EPHX2, ERFE, ERLIN1, ERLIN2, ETFA, ETFB, ETFBKMT, ETFDH, FA2H, FAAH, FAAH2, FABP1, FABP3, FABP5, FADS1, FADS2, FADS3, FADS6, FASN, GCDH, GGT1, GGT5, GHSR, GIP, GLYATL2, GNPAT, GPAM, GPAT2, GPAT4, GPX1, GPX4, GSTA1, GSTM1, GSTM2, GSTM4, GSTP1, GSTZ1, HACD1, HACD2, HACD3, HACD4, HACL1, HACL2, HADH, HADHA, HADHB, HAO1, HAO2, HPGD, HPGDS, HSD17B10, HSD17B12, HSD17B4, HSD17B8, HTD2, IL1B, INS, INSIG1, IRS1, IRS2, IVD, LEP, LIAS, LIPC, LIPG, LIPH, LIPI, LONP2, LPGAT1, LPIN1, LPIN2, LPIN3, LPL, LTA4H, LTC4S, LYPLA1, LYPLA2, MAPK14, MAPK3, MCAT, MCEE, MECR, MFSD2A, MGLL, MID1IP1, MIF, MLXIPL, MLYCD, MMAA, MMUT, MORC2, MSMO1, MTOR, NAAA, NCOR1, NDUFAB1, NR1H2, NR1H3, NR4A3, NUDT19, NUDT7, OLAH, OXSM, PAM, PANK2, PCCA, PCCB, PCK1, PCK2, PDK1, PDK2, PDK3, PDK4, PDP1, PDP2, PDPR, PECR, PEDS1, PER2, PEX13, PEX2, PEX7, PHYH, PIBF1, PLA2G10, PLA2G15, PLA2G1B, PLA2G2F, PLA2G3, PLA2G4A, PLA2G4B, PLA2G4C, PLA2G4D, PLA2G4F, PLA2G5, PLAA, PLIN5, PLP1, PM20D1, PNPLA3, PNPLA8, PON1, PON2, PON3, PPARA, PPARD, PPARG, PPARGC1A, PRKAA1, PRKAA2, PRKAB1, PRKAB2, PRKAG1, PRKAG2, PRKAG3, PRKAR2B, PRXL2B, PTGDS, PTGES, PTGES2, PTGES3, PTGIS, PTGR1, PTGR2, PTGR3, PTGS1, PTGS2, QKI, RGN, SCAP, SCD, SCD5, SCP2, SESN2, SGPL1, SIRT1, SIRT4, SLC22A13, SLC25A17, SLC27A1, SLC27A2, SLC27A3, SLC27A4, SLC27A5, SLC27A6, SLC45A3, SOX9, SREBF1, TBXAS1, TECR, TECRL, TH, THEM4, THEM5, THNSL2, TNFRSF1A, TREX1, TRIB3, TWIST1, TYRP1, TYSND1, UCP3, UGT1A8, WDTC1, XBP1

Column: 13046_2025_3276_MOESM2_ESM.xlsx-GO-BP_lipid-Unnamed_9
Genes (158): ABCD1, ABCD2, ABCD3, ABHD1, ABHD2, ABHD3, ACACA, ACACB, ACADL, ACADVL, ACLY, ACOT4, ACOT7, ACSBG1, ACSBG2, ACSF3, ACSL3, ACSM1, ACSM2A, ACSM2B, ACSM3, ACSM4, ACSM5, ACSM6, ACSS1, ACSS2, ADIPOQ, ADIPOR1, ADIPOR2, AKR1C3, ALOX12, ALOX12B, ALOX15, ALOX15B, ALOX5, ALOXE3, ANXA1, APOA1, APOA4, APOA5, APOC1, APOC2, APOC3, ASAH2, ASAH2B, AVP, AVPR1A, BRCA1, CBR1, CBR4, CD74, CEACAM1, CYP1A1, CYP1A2, CYP2C8, CYP2C9, CYP2D6, CYP2E1, CYP3A4, CYP7A1, DAGLB, DECR2, DEGS1, EDN1, EDN2, EIF6, ELOVL1, ELOVL2, ELOVL3, ELOVL4, ELOVL5, ELOVL6, ELOVL7, EPHX2, ERLIN1, ERLIN2, FA2H, FABP5, FADS1, FADS2, FADS3, FADS6, FASN, GIP, GPX4, GSTM1, GSTM2, GSTM4, GSTP1, HACD1, HACD2, HACD3, HACD4, HPGD, HPGDS, HSD17B12, HSD17B8, IL1B, INSIG1, LIAS, LIPC, LIPG, LIPH, LIPI, LPGAT1, LPL, LTA4H, LTC4S, MCAT, MECR, MGLL, MID1IP1, MIF, MLXIPL, MLYCD, NDUFAB1, NR1H2, NR1H3, OLAH, OXSM, PDK4, PECR, PIBF1, PLA2G1B, PLA2G3, PLA2G4A, PLA2G4F, PLP1, PNPLA8, PRKAA1, PRKAA2, PRKAB1, PRKAB2, PRKAG1, PRKAG2, PRKAG3, PRXL2B, PTGDS, PTGES, PTGES2, PTGES3, PTGIS, PTGS1, PTGS2, QKI, RGN, SCAP, SCD, SCD5, SIRT1, SLC45A3, TBXAS1, TECR, TECRL, THNSL2, TRIB3, WDTC1, XBP1

Column: 13046_2025_3276_MOESM2_ESM.xlsx-GO-BP_lipid-Unnamed_10
Genes (75): ABCB11, ABCD1, ABCD2, ABCD3, ABCD4, ACAA1, ACAA2, ACACB, ACAD10, ACAD11, ACADL, ACADM, ACADS, ACADVL, ACAT1, ACAT2, ACOT8, ACOX1, ACOX2, ACOX3, ACOXL, ADIPOQ, AKT1, AKT2, AMACR, AUH, BDH2, CNR1, CPT1A, CPT1B, CPT1C, CPT2, CRAT, CROT, DECR1, DECR2, ECH1, ECHDC1, ECHDC2, ECHS1, ECI1, ECI2, EHHADH, ETFA, ETFB, ETFBKMT, ETFDH, FABP1, GCDH, HADH, HADHA, HADHB, HSD17B10, HSD17B4, IRS1, IRS2, IVD, LEP, LONP2, MCAT, MECR, MFSD2A, MLYCD, MTOR, PEX2, PEX7, PLIN5, PPARA, PPARD, SCP2, SESN2, SLC25A17, SLC27A2, TWIST1, TYSND1

Column: 13046_2025_3276_MOESM2_ESM.xlsx-GO-BP_lipid-Unnamed_11
Genes (47): ABCD1, ABCD2, AKR1C3, ALOX12, ALOX15, ALOX15B, ANXA1, AVP, AVPR1A, CBR1, CD74, DAGLB, DECR2, DEGS1, EDN1, EDN2, ELOVL1, ELOVL2, ELOVL3, ELOVL4, ELOVL5, ELOVL6, ELOVL7, FABP5, FADS1, FADS2, FADS3, HPGDS, IL1B, MIF, PIBF1, PLA2G3, PLA2G4A, PLA2G4F, PNPLA8, PRXL2B, PTGDS, PTGES, PTGES2, PTGES3, PTGIS, PTGS1, PTGS2, SCD, SCD5, SIRT1, TBXAS1

Column: 13046_2025_3276_MOESM2_ESM.xlsx-GO-BP_lipid-Unnamed_12
Genes (132): AADAC, ABHD12, ABHD12B, ABHD16A, ABHD16B, ABHD2, ABHD5, ABHD6, ACSL1, ACSL4, AGMO, AGPAT5, ANG, APOA1, APOA2, APOA4, APOA5, APOB, APOBR, APOC1, APOC2, APOC3, APOE, APOH, ATG14, AVIL, AWAT2, C3, CAT, CAV1, CAV3, CETP, CNEP1R1, CPS1, CPT1A, CTDNEP1, CYP2E1, DAGLA, DAGLB, DDHD2, DGAT1, DGAT2, DGAT2L6, DGKA, DGKB, DGKD, DGKE, DGKG, DGKH, DGKI, DGKK, DGKQ, DGKZ, FAAH, FABP1, FABP12, FABP2, FABP3, FABP4, FABP5, FABP6, FABP7, FABP9, FBXW7, FGF21, FITM2, G6PC1, GK, GK2, GK5, GNB3, GPAM, GPAT2, GPAT3, GPAT4, GPLD1, GPX1, INSIG1, LDLR, LIPC, LIPE, LIPF, LIPG, LIPH, LIPI, LMF1, LPGAT1, LPIN1, LPIN2, LPIN3, LPL, LYPLA2, MBOAT7, MFSD2A, MGLL, MOGAT1, MOGAT2, MOGAT3, MTTP, NKX2-3, NR1H2, NR1H3, PANK2, PCK1, PCK2, PCSK9, PGS1, PIK3CG, PLA2G15, PLA2G4A, PLAAT3, PLCE1, PLIN5, PNLIPRP2, PNPLA1, PNPLA2, PNPLA3, PNPLA4, PNPLA5, PTPN11, RGN, SCARB1, SEL1L, SERPINA12, SIK1, SIRT1, SLC22A4, SLC27A1, SLC27A5, SORL1, SREBF1, THRSP

Column: 13046_2025_3276_MOESM2_ESM.xlsx-GO-BP_lipid-Unnamed_13
Genes (104): AADAC, ABHD5, ACSL1, ACSL4, AGMO, APOA1, APOA2, APOA4, APOA5, APOB, APOBR, APOC1, APOC2, APOC3, APOE, APOH, ATG14, C3, CAT, CAV1, CAV3, CETP, CNEP1R1, CPS1, CPT1A, CTDNEP1, CYP2E1, DAGLB, DDHD2, DGAT1, DGAT2, FABP1, FABP12, FABP2, FABP3, FABP4, FABP5, FABP6, FABP7, FABP9, FBXW7, FGF21, FITM2, G6PC1, GK, GK2, GK5, GNB3, GPAM, GPAT2, GPAT3, GPAT4, GPLD1, GPX1, INSIG1, LDLR, LIPC, LIPE, LIPF, LIPG, LIPH, LIPI, LMF1, LPGAT1, LPIN1, LPIN2, LPIN3, LPL, MBOAT7, MFSD2A, MGLL, MOGAT1, MOGAT2, MOGAT3, MTTP, NKX2-3, NR1H2, NR1H3, PANK2, PCK1, PCK2, PCSK9, PIK3CG, PLAAT3, PLIN5, PNLIPRP2, PNPLA1, PNPLA2, PNPLA3, PNPLA4, PNPLA5, PTPN11, RGN, SCARB1, SEL1L, SERPINA12, SIK1, SIRT1, SLC22A4, SLC27A1, SLC27A5, SORL1, SREBF1, THRSP

Column: 13046_2025_3276_MOESM2_ESM.xlsx-GO-BP_lipid-Unnamed_14
Genes (214): A3GALT2, A4GALT, ABCA2, ABCA8, ACER1, ACER2, ACER3, AGK, AGMO, ALDH3A2, ALDH3B1, ALDH3B2, ALOX12B, ALOXE3, ARSA, ARV1, ASAH1, ASAH2, ASAH2B, B3GALNT1, B3GALT1, B3GALT2, B3GALT4, B3GNT5, B4GALNT1, B4GALT3, B4GALT4, B4GALT5, B4GALT6, BAX, CCN1, CEL, CERK, CERKL, CERS1, CERS2, CERS3, CERS4, CERS5, CERS6, CERT1, CLN6, CLN8, CPTP, CSNK1G2, CTSA, CWH43, CYP1B1, CYP4F22, DEGS1, DEGS2, DPM1, DPM2, DPM3, ELOVL1, ELOVL2, ELOVL3, ELOVL4, ELOVL5, ELOVL6, ELOVL7, ENPP2, ENPP7, ESYT1, ESYT2, ESYT3, FA2H, FADS3, FUCA1, FUT2, FUT3, FUT5, FUT6, FUT7, GAL3ST1, GAL3ST2, GAL3ST3, GAL3ST4, GALC, GBA1, GBA2, GBA3, GBGT1, GLA, GLB1, GLTP, GM2A, GPAA1, GPLD1, HACD1, HACD2, HACD3, HACD4, HEXA, HEXB, HTRA2, ITGB8, KDSR, KIT, LARGE1, MGST2, MPPE1, NAAA, NAGA, NEU1, NEU2, NEU3, NEU4, NSMAF, ORMDL1, ORMDL2, ORMDL3, P2RX1, PDXDC1, PEMT, PGAP1, PGAP2, PGAP3, PGAP4, PIGA, PIGB, PIGC, PIGF, PIGG, PIGH, PIGK, PIGL, PIGM, PIGN, PIGO, PIGP, PIGQ, PIGS, PIGT, PIGU, PIGV, PIGW, PIGX, PIGY, PIGZ, PLA2G15, PLPP1, PLPP2, PLPP3, PNLIPRP2, PNPLA1, PPM1L, PPP2CA, PPP2R1A, PPT1, PRKAA1, PRKCD, PRKD1, PRKD2, PRKD3, PSAP, PSAPL1, PYURF, RACK1, SAMD8, SCCPDH, SERINC1, SERINC2, SERINC3, SERINC5, SFTPB, SGMS1, SGMS2, SGPL1, SGPP1, SGPP2, SIRT3, SMPD1, SMPD2, SMPD3, SMPD4, SMPDL3B, SPHK1, SPHK2, SPNS2, SPTLC1, SPTLC2, SPTLC3, SPTSSA, SPTSSB, ST3GAL1, ST3GAL2, ST3GAL4, ST3GAL5, ST3GAL6, ST6GALNAC3, ST6GALNAC4, ST6GALNAC5, ST6GALNAC6, ST8SIA1, ST8SIA2, ST8SIA3, ST8SIA4, ST8SIA5, ST8SIA6, STS, SUMF1, SUMF2, TECR, TEX2, TH, TLCD3B, TNF, TNFRSF1A, UGCG, UGT8, VAPA, VAPB, ZPBP2

Column: 13046_2025_3276_MOESM2_ESM.xlsx-GO-BP_lipid-Unnamed_15
Genes (414): ABCA2, ABCA3, ABCA8, ABHD12, ABHD12B, ABHD16A, ABHD16B, ABHD3, ABHD4, ABHD5, ABHD6, ABHD8, ACHE, ACP6, ACSL3, ADGRF5, AGK, AGPAT1, AGPAT2, AGPAT3, AGPAT4, AGPAT5, AJUBA, ALOX15, ALOX15B, ALPI, ANGPTL3, APOA1, APOA2, APOA4, APOA5, APOC1, APOC2, ARF1, ARF3, ATM, BMX, BPNT1, BPNT2, CAPN2, CDIPT, CDS1, CDS2, CEPT1, CETP, CHAT, CHKA, CHKB, CHP1, CHPT1, CHRM5, CISH, CLN3, CLN8, CPNE1, CPNE3, CPNE6, CPNE7, CRLS1, CSF1R, CSNK2A1, CSNK2A2, CSNK2B, CWH43, CYP2W1, DBI, DDHD1, DDHD2, DGKA, DGKB, DGKD, DGKE, DGKG, DGKH, DGKQ, DGKZ, DHDDS, DNAJC19, DOLK, DOLPP1, DPAGT1, DPM1, DPM2, DPM3, EFR3A, EFR3B, ENPP2, ENPP6, ENPP7, ETNK1, ETNK2, ETNPPL, FABP3, FABP5, FADS1, FAR1, FDFT1, FDPS, FGF2, FIG4, FITM1, FITM2, GALR2, GATA6, GDE1, GDPD1, GDPD3, GGPS1, GNB3, GNPAT, GPAA1, GPAM, GPAT2, GPAT3, GPAT4, GPCPD1, GPD1, GPD1L, GPLD1, GPX4, HADHA, HADHB, HDHD5, HEXB, HMGCS1, HMGCS2, HTR2A, HTR2B, HTR2C, HYCC1, HYCC2, IDH1, IDI1, IDI2, IMPA1, IMPA2, INPP1, INPP4A, INPP4B, INPP5A, INPP5B, INPP5D, INPP5E, INPP5F, INPP5J, INPP5K, INPPL1, IP6K1, IP6K2, IP6K3, IPMK, ISYNA1, ITPKA, ITPKB, ITPKC, LCAT, LCLAT1, LDLR, LGALS13, LIPC, LIPG, LIPH, LIPI, LPCAT1, LPCAT2, LPCAT3, LPCAT4, LPGAT1, LPIN1, LPIN2, LPIN3, LPL, MBOAT1, MBOAT2, MBOAT7, MECP2, MFSD2A, MPPE1, MTM1, MTMR1, MTMR10, MTMR11, MTMR12, MTMR14, MTMR2, MTMR3, MTMR4, MTMR6, MTMR7, MTMR8, MTMR9, MVD, MVK, NAAA, NAPEPLD, NKX2-1, NR1H2, NR1H3, NR1H4, NUS1, OC90, OCRL, ORMDL3, OSBPL10, OSBPL5, OSBPL8, P3R3URF, PAFAH1B1, PCSK9, PCTP, PCYT1A, PCYT1B, PCYT2, PDGFA, PDGFB, PDGFRB, PDXP, PEMT, PGAP1, PGAP2, PGAP3, PGAP4, PGP, PGS1, PHB2, PHOSPHO1, PI4K2A, PI4K2B, PI4KA, PI4KB, PIGA, PIGB, PIGC, PIGF, PIGG, PIGH, PIGK, PIGL, PIGM, PIGN, PIGO, PIGP, PIGQ, PIGS, PIGT, PIGU, PIGV, PIGW, PIGX, PIGY, PIGZ, PIK3C2A, PIK3C2B, PIK3C2G, PIK3C3, PIK3CA, PIK3CB, PIK3CD, PIK3CG, PIK3R1, PIK3R2, PIK3R3, PIK3R4, PIK3R5, PIK3R6, PIKFYVE, PIP4K2A, PIP4K2B, PIP4K2C, PIP4P1, PIP4P2, PIP5K1A, PIP5K1B, PIP5K1C, PIP5KL1, PISD, PITPNM1, PITPNM2, PITPNM3, PLA1A, PLA2G10, PLA2G12A, PLA2G12B, PLA2G15, PLA2G1B, PLA2G2A, PLA2G2C, PLA2G2D, PLA2G2E, PLA2G2F, PLA2G3, PLA2G4A, PLA2G4B, PLA2G4C, PLA2G4D, PLA2G4E, PLA2G4F, PLA2G5, PLA2G6, PLA2G7, PLAA, PLAAT1, PLAAT2, PLAAT3, PLAAT4, PLAAT5, PLB1, PLBD1, PLBD2, PLCB1, PLCB2, PLCB3, PLCD1, PLCD4, PLCG1, PLCG2, PLCH2, PLD1, PLD2, PLD6, PLEK, PLEKHA1, PLEKHA2, PLEKHA3, PLEKHA4, PLEKHA8, PLPP1, PLPP2, PLPP3, PLPP4, PLPP5, PLPPR1, PLPPR2, PLPPR3, PLPPR4, PLPPR5, PLSCR1, PLSCR3, PMVK, PNLIPRP2, PNPLA3, PNPLA6, PNPLA7, PNPLA8, PON1, PPARD, PRDX6, PRKCD, PROCA1, PTDSS1, PTDSS2, PTEN, PTPMT1, PTPN13, PYURF, RAB14, RAB38, RAB4A, RAB5A, RUFY1, SACM1L, SAMD8, SBF1, SCARB1, SELENOI, SERAC1, SERINC1, SERINC2, SERINC3, SERINC4, SERINC5, SGMS1, SGMS2, SGPP1, SH3YL1, SLA2, SLC27A1, SLC44A1, SLC44A2, SLC44A3, SLC44A4, SLC44A5, SMG1, SMPD1, SMPD2, SMPD3, SMPD4, SMPDL3B, SOCS1, SOCS2, SOCS3, SOCS4, SOCS5, SOCS6, SOCS7, SPHK2, SPTLC2, SRD5A3, STARD10, STARD7, STOML2, SYNJ1, SYNJ2, TAMM41, THEM5, TIPE3, TMEM150A, TMEM38B, TMEM86B, TPTE, TPTE2, TTC7A, TTC7B, VAC14

Column: 13046_2025_3276_MOESM2_ESM.xlsx-GO-BP_lipid-Unnamed_16
Genes (342): ABCA3, ABHD12, ABHD12B, ABHD16A, ABHD16B, ABHD3, ABHD4, ABHD5, ABHD6, ABHD8, ACHE, ACP6, ACSL3, AGK, AGPAT1, AGPAT2, AGPAT3, AGPAT4, AGPAT5, AJUBA, ALOX15, ALPI, APOA1, APOA2, APOA4, APOA5, APOC1, ARF1, ARF3, ATM, BMX, BPNT1, BPNT2, CAPN2, CDIPT, CDS1, CDS2, CEPT1, CETP, CHAT, CHKA, CHKB, CHPT1, CHRM5, CISH, CLN3, CPNE1, CPNE3, CPNE6, CPNE7, CRLS1, CSF1R, CSNK2A1, CSNK2A2, CSNK2B, CWH43, DBI, DDHD1, DDHD2, DGKA, DGKB, DGKD, DGKE, DGKG, DGKH, DGKQ, DGKZ, DNAJC19, DPM1, DPM2, DPM3, EFR3A, EFR3B, ENPP2, ENPP6, ETNK1, ETNK2, ETNPPL, FABP3, FABP5, FAR1, FGF2, FIG4, GALR2, GDE1, GDPD1, GDPD3, GNPAT, GPAA1, GPAM, GPAT2, GPAT3, GPAT4, GPCPD1, GPD1, GPD1L, GPLD1, HADHA, HADHB, HDHD5, HTR2A, HTR2B, HTR2C, HYCC1, HYCC2, IMPA1, IMPA2, INPP1, INPP4A, INPP4B, INPP5A, INPP5B, INPP5D, INPP5E, INPP5F, INPP5J, INPP5K, INPPL1, IP6K1, IP6K2, IP6K3, IPMK, ITPKA, ITPKB, ITPKC, LCAT, LCLAT1, LDLR, LIPC, LIPH, LIPI, LPCAT1, LPCAT2, LPCAT3, LPCAT4, LPGAT1, LPIN1, LPIN2, LPIN3, MBOAT1, MBOAT2, MBOAT7, MECP2, MFSD2A, MPPE1, MTM1, MTMR1, MTMR10, MTMR11, MTMR12, MTMR14, MTMR2, MTMR3, MTMR4, MTMR6, MTMR7, MTMR8, MTMR9, NAAA, NAPEPLD, NR1H2, NR1H3, NR1H4, OCRL, OSBPL10, OSBPL5, OSBPL8, P3R3URF, PAFAH1B1, PCTP, PCYT1A, PCYT1B, PCYT2, PDGFA, PDGFB, PDGFRB, PDXP, PEMT, PGAP1, PGAP2, PGAP3, PGAP4, PGP, PGS1, PHB2, PHOSPHO1, PI4K2A, PI4K2B, PI4KA, PI4KB, PIGA, PIGB, PIGC, PIGF, PIGG, PIGH, PIGK, PIGL, PIGM, PIGN, PIGO, PIGP, PIGQ, PIGS, PIGT, PIGU, PIGV, PIGW, PIGX, PIGY, PIGZ, PIK3C2A, PIK3C2B, PIK3C2G, PIK3C3, PIK3CA, PIK3CB, PIK3CD, PIK3CG, PIK3R1, PIK3R2, PIK3R3, PIK3R4, PIK3R5, PIK3R6, PIKFYVE, PIP4K2A, PIP4K2B, PIP4K2C, PIP4P1, PIP4P2, PIP5K1A, PIP5K1B, PIP5K1C, PIP5KL1, PISD, PITPNM1, PITPNM2, PITPNM3, PLA1A, PLA2G10, PLA2G12A, PLA2G15, PLA2G1B, PLA2G2A, PLA2G2D, PLA2G2E, PLA2G2F, PLA2G3, PLA2G4A, PLA2G4B, PLA2G4C, PLA2G4D, PLA2G4E, PLA2G4F, PLA2G5, PLA2G6, PLA2G7, PLAAT1, PLAAT2, PLAAT3, PLAAT4, PLAAT5, PLB1, PLBD1, PLCB1, PLCB2, PLCB3, PLCD1, PLCD4, PLCG1, PLCG2, PLCH2, PLD1, PLD2, PLD6, PLEK, PLEKHA1, PLEKHA2, PLEKHA3, PLEKHA4, PLEKHA8, PLSCR1, PLSCR3, PNLIPRP2, PNPLA3, PNPLA6, PNPLA7, PNPLA8, PON1, PRDX6, PTDSS1, PTDSS2, PTEN, PTPMT1, PTPN13, PYURF, RAB14, RAB38, RAB4A, RAB5A, RUFY1, SACM1L, SBF1, SCARB1, SELENOI, SERAC1, SERINC1, SERINC2, SERINC3, SERINC5, SH3YL1, SLA2, SLC27A1, SLC44A1, SLC44A2, SLC44A3, SLC44A4, SLC44A5, SMG1, SMPD4, SOCS1, SOCS2, SOCS3, SOCS4, SOCS5, SOCS6, SOCS7, STARD10, STARD7, STOML2, SYNJ1, SYNJ2, TAMM41, THEM5, TMEM150A, TMEM86B, TPTE, TPTE2, TTC7A, TTC7B, VAC14

Column: 13046_2025_3276_MOESM2_ESM.xlsx-GO-BP_lipid-Unnamed_17
Genes (166): A3GALT2, A4GALT, ABCA2, ABCA8, ACER1, ACER2, ACER3, AGK, ALDH3A2, ALDH3B1, ALDH3B2, ALOX12B, ALOXE3, ARSA, ARV1, ASAH1, ASAH2, ASAH2B, B3GALNT1, B3GALT1, B3GALT2, B3GALT4, B4GALNT1, B4GALT3, B4GALT5, B4GALT6, BAX, CCN1, CEL, CERK, CERKL, CERS1, CERS2, CERS3, CERS4, CERS5, CERS6, CERT1, CLN6, CLN8, CPTP, CSNK1G2, CTSA, CYP4F22, DEGS1, DEGS2, ELOVL1, ELOVL2, ELOVL3, ELOVL4, ELOVL5, ELOVL6, ELOVL7, ENPP2, ENPP7, ESYT1, ESYT2, ESYT3, FA2H, FADS3, FUT3, FUT5, FUT6, FUT7, GAL3ST1, GALC, GBA1, GBA2, GBA3, GLA, GLB1, GLTP, GM2A, HACD1, HACD2, HACD3, HACD4, HEXA, HEXB, HTRA2, ITGB8, KDSR, KIT, LARGE1, NAAA, NAGA, NEU1, NEU2, NEU3, NEU4, NSMAF, ORMDL1, ORMDL2, ORMDL3, P2RX1, PDXDC1, PEMT, PLA2G15, PLPP1, PLPP2, PLPP3, PNPLA1, PPM1L, PPP2CA, PPP2R1A, PPT1, PRKAA1, PRKCD, PRKD1, PRKD2, PRKD3, PSAP, PSAPL1, RACK1, SAMD8, SERINC1, SERINC2, SERINC3, SERINC5, SFTPB, SGMS1, SGMS2, SGPL1, SGPP1, SGPP2, SIRT3, SMPD1, SMPD2, SMPD3, SMPD4, SMPDL3B, SPHK1, SPHK2, SPNS2, SPTLC1, SPTLC2, SPTLC3, SPTSSA, SPTSSB, ST3GAL1, ST3GAL2, ST3GAL5, ST6GALNAC3, ST6GALNAC4, ST6GALNAC5, ST6GALNAC6, ST8SIA1, ST8SIA2, ST8SIA3, ST8SIA4, ST8SIA5, ST8SIA6, STS, SUMF1, SUMF2, TECR, TEX2, TH, TLCD3B, TNF, TNFRSF1A, UGCG, UGT8, VAPA, VAPB, ZPBP2
